Source: Rummagene, which extracts columns of genes from supplementary tables. Genes are given as human symbols even where the study used another organism, and not in the table's order.

Genes (84): IRAK2, REL, IFNG, PRKRA, NFRKB, HRAS, ELK1, TLR3, LTA, SARM1, TRAF6, IKBKB, CHUK, IFNA1, IL2, TBK1, TIRAP, TLR2, TICAM1, RIPK2, MAPK8, NFKBIA, CD180, IRAK4, TNF, MAP2K4, CXCL10, PPARA, ECSIT, TNFRSF1A, FADD, IRF1, IL10, UBE2N, TLR6, PELI1, IL6, MAP4K4, HSPD1, TLR4, IL1B, TICAM2, TLR5, CLEC4E, NFKB1, IL1A, TLR1, FOS, TLR9, SIGIRR, CASP8, IL12A, MYD88, LY96, MAP3K1, TAB1, CSF3, RELA, TOLLIP, CD86, NR2C2, IFNB1, TLR10, CXCL8, NFKB2, JUN, CSF2, HSPA1A, EIF2AK2, MAP3K7, PTGS2, CD80, CD14, HMGB1, MAP2K3, TLR7, LY86, MAPK8IP3, IRAK1, TLR8, NFKBIL1, BTK, IRF3, CCL2
Column: 41426_2018_39_MOESM5_ESM.xlsx-B213vsmed-Unnamed_0; 41426_2018_39_MOESM5_ESM.xlsx-B0213vsB0213Δprn-Unnamed_0; 41426_2018_39_MOESM5_ESM.xlsx-B0213ΔprnvsB0213REprn-Unnamed_0
Caption: array. A list of all the differently expressed genes can be found in Table **S2**  Supplemental table 2(XLSX 27 kb)

Paper: PMC5861065
